Paper: PMC3408332
Gene lists read by software from the paper's tables and supplementary files (Rummagene). Names were converted to human gene symbols, whatever the organism studied; row order is not kept.

Column: 1743-7075-9-45-S1.pdf-1-Gene_symbol
Caption: synthesis were similarly up- and down-regulated during the first two time points (t4h and t**1**)  Additional file 1Regulated genes within stress-activated pathways. Genes, which were regulated after four hours (t4h), one week (t1) and twelve weeks (t12) of fish oil supplementation in normolipidemic and dyslipidemic men were submitted to pathway analyses according to the KEGG database as well as performed with GenMAPP. Expression ratios of regulated genes within mitogen-activated protein kinase (MAPK) signalling pathway, nuclear factor kappa b (NFkB) pathway and oxidative stress pathway were displayed  Click here for file
Genes (18): MAP3K3, IL1R2, RASA1, MAX, MAP2K4, PRKACA, NTRK1, TGFBR2, MAPK8, MAP3K5, RAC2, RPS6KA1, MAP2K3, PTPN7, PRKCA, MAP3K11, PRKCB, MAP4K2

Column: 1743-7075-9-45-S1.pdf-2-Gene_symbol
Genes (15): RPS6KA4, MAP3K6, RAPGEF2, PLA2G2E, CHP2, TAB1, PRKCH, MAPKAPK5, MAP4K4, MAPK4, TAOK2, CACNG5, TNFRSF1A, CACNG6, TAB2

Column: 1743-7075-9-45-S1.pdf-3-Gene_symbol
Genes (12): CASP9, MAP2K6, PRKCZ, ECSIT, RIPK1, TNFRSF1A, CASP1, TNFRSF8, TNFRSF1B, KTN1, PRKACA, ALPL

Column: 1743-7075-9-45-S1.pdf-4-Gene_symbol
Genes (18): RPL4, HDAC6, CSNK2B, RPL30, MCM5, POLR1C, SMARCC2, RACK1, RPS11, TXLNA, BAG4, AZI2, YWHAG, HSPB1, G3BP2, YWHAH, TAB1, MAP3K3

Column: 1743-7075-9-45-S1.pdf-5-Unnamed_1
Genes (11): NFIX, SOD3, GPX3, GSR, NQO1, CYBA, GPX1, CAT, HMOX1, SP1, SOD2

Column: 1743-7075-9-45.nxml--Gene_symbol
Caption: genes are listed with the respective regulation ratio for each time point in Table **4**  Ratios of differentially expressed genes related to oxidative processesGPX1GSTM3GSSGPX4GSTP1GGTLA1GPX3GSRMMP25TIMP2MMP3MMP2CYP1A2CYP2A7CYP4X1CYP26A1CYP2B6CYP4F12CYP11A1CYP26B1CYP2C19CYP17A1CYP2J2CYP27C1CYP2A13SOD3CATHMOX1HMOX2EPHX1ALOX5APNOS3NOS2NOSIPNOX1
Genes (35): MMP25, CYP2C19, GGT5, NOS2, GSS, CYP11A1, GSTM3, CYP2B6, SOD3, MMP3, GSR, CYP4X1, GSTP1, NOS3, CYP2A13, CYP27C1, CYP26B1, HMOX1, NOSIP, CYP2J2, TIMP2, MMP2, CYP4F12, HMOX2, CYP2A7, EPHX1, CYP17A1, CYP26A1, ALOX5AP, GPX1, NOX1, CAT, GPX3, CYP1A2, GPX4
